Source: Rummagene, which extracts columns of genes from supplementary tables. Genes are given as human symbols even where the study used another organism, and not in the table's order.

Genes (591): ZNF254, PI15, SLAMF9, PRR35, WWC3, TBC1D8, RNF121, MFSD12, FBXL12, MRPS22, ZNF251, ABHD12B, CCDC112, ERBB2, MYH10, PREX2, MAGEB4, RFX6, SCAI, RPS3A, KLK7, POLDIP2, PRSS12, PPP1R21, COA1, FAR1, MRPL34, STOML1, GATAD2B, FBXL13, CNDP1, FZR1, H2AC14, FERMT3, SATB1, GPR50, PKD1, GPRC6A, ASIP, CYP2D6, ZNF296, ZNF202, CUX1, CSTPP1, GLP1R, CGB5, HOXA10, SCGB2B2, MS4A1, CLEC2L, IL1RN, PHF8, DDHD1, PLEKHM2, ZNF738, LUM, RAB20, CKM, PKN1, CRLF1, GOLGA8F, ATP5MF-PTCD1, BRD8, ANGEL2, ARHGAP20, HOXC13, GRAMD2B, ARHGAP11B, HS3ST5, DCT, IGSF6, ST7, TRIM55, ZNF440, DNER, RTRAF, PMM2, RASSF4, CEP85L, KCNAB1, TMEM50A, SUPT7L, CD96, TSPYL5, INTS14, AGFG2, DSG2, EPB41L4A, ISG20, NCKAP5L, CATSPER2, CFAP20DC, ZNF268, ZSWIM2, HADH, KLRG1, LRRC72, ELF2, CCNQ, MANBA, DUXA, TMUB2, STX7, ECHDC2, ABCB1, UGT1A9, RCBTB2, MTIF2, GML, KIF4A, IMP3, MED16, SYTL3, MAGED1, PTBP1, UVRAG, GTSF1L, XKR4, TTC14, DIS3L2, FSTL5, AGO4, CELF6, PDE8B, FPGT-TNNI3K, ASB9, BUB1, ZNF649, ZXDC, SPSB1, GPD1L, RP1L1, LHB, EN2, P4HA2, APOL3, SMPD1, KLHDC4, SYNPR, ZNF263, MED12L, TMTC3, NEO1, NKAP, RPA1, PTPN4, LARGE1, DORIP1, TOMM20L, OPRPN, VCPIP1, NRTN, CCDC102B, ACVR1B, SCN5A, PLS1, PAXIP1, KEAP1, NDUFB5, NUP153, ZNF260, LRRC59, PRDM1, RHEX, DNAJC9, TMPRSS5, CRISPLD2, CDON, NCAPG, ATP11A, BNIP1, ETFDH, TBX3, DONSON, KATNAL1, DOK6, ARHGEF39, PSMA1, OR4X1, PRR23B, HRG, ZNF141, MC5R, ZBTB14, CORO1C, RGMA, PPP1R3D, NCOR1, HM13, MAPKAPK5, ZNF329, TEX28, B3GAT2, SLC35D4, JMJD1C, CD68, CCDC144A, RDH8, CNOT1, MAT2B, TMEM139, OR51I1, RNF150, PATE4, RIIAD1, MUC19, TWIST2, GLTPD2, NCOA7, OR6B3, PLEKHF2, UBAP1, TBC1D12, SLC30A8, FBXL2, FAM228B, FCHO2, CD84, CCDC85B, SREBF1, OXR1, ARFIP2, GK, PIGR, SLC61A1, HLA-DPB1, CDH1, RFX4, SUCLG2, DNAJC3, ATF6, GPRIN3, LUC7L2, OR4N4, CDK15, ALX1, MPPED2, STAP1, E2F6, USP19, PLD1, PPM1H, BLMH, KLHL8, DEPTOR, PHC1, CALCA, TRIM26, PHB2, P2RY10, SFRP2, MEX3C, TBC1D25, RPL37, TIMM22, TM2D3, ESPL1, TUBGCP5, SLC30A5, VPS41, KLKB1, MPC1, MYOM2, OR7A17, SPATA13, MCTS1, FSTL4, STX12, CBLL1, BNIP5, MTMR8, RHBDD2, HSD11B2, KRTAP20-1, CD36, BICD2, PDZD9, SNTG2, CFAP47, DOC2B, CFAP74, NECAB2, FAM181B, NUDT18, SUN2, TOB1, CPSF3, GNA14, DTL, CHIC2, NDUFB3, ANKMY1, GPBP1, FDX1, FAM13A, IGFL4, DHX34, EHF, NOL4, CNOT10, PLET1, BUD31, FSTL1, LMO1, EIF4A2, MS4A12, MAPK10, CCAR1, ZCWPW2, ALDH3B1, CFLAR, TRPM5, SAPCD1, ESRRA, MORC3, SP7, VPS13A, CHRM3, USP6, TESK2, SYT15, ABCA6, GTF3C6, MRPS16, AMH, KCNJ11, STUM, FCN3, SNTB2, DMXL2, OR4F15, STN1, ZNF354B, PARM1, TNNI2, PCSK1N, AIRIM, LINGO1, SIGLEC6, SOX18, MEI4, EPYC, QTGAL, KIR3DL2, INTS7, GPATCH2, ORM2, TBC1D9, ADGRD1, CPQ, PTCD3, MRGBP, ABRAXAS1, MAP2K1, FFAR2, STIM1, QNG1, RIN2, CGB1, AFF4, MMP1, ATP8A2, CCDC63, DTNA, EDIL3, N4BP1, CCDC107, SPECC1, RBAK, CSNK1A1, TAF1, ZNF853, AFG3L2, OPA1, MAN1A1, BBS5, TEX15, RAB3C, APBA2, CLEC18C, ATG4C, CCL24, ADIPOR1, NMB, CRYZ, OR7G3, ZNF540, EEF2KMT, CTCFL, COX7A1, ELANE, SPRED2, PUS10, MOB1B, MAGEH1, MEIS2, SLC35G5, CDH12, NBEAL1, RFC4, TRPC5, HFM1, FAM91A1, PRR23C, AGTR2, MTG1, NUP107, NDFIP1, ERG, SMURF1, LRRC3B, ADIPOR2, GEMIN2, SLC25A21, SRRM2, EGFLAM, SLC9B2, OPN1MW, PRKAG1, NPC2, CCDC77, FAS, DAP, TREML2, PKD1L2, DNAH17, TMEFF1, PARVG, LIFR, GATD1, HVCN1, MMD2, HOOK1, ZNF502, PLXNA1, OR6C3, HYLS1, AKT1, TMEM242, CSNK1D, TAAR2, NMUR1, BIN3, ZNF559-ZNF177, CHLSN, ACR, POLR1B, CCDC13, SEC16A, CENPB, EML3, MCF2, PPP1R1C, MCPH1, TXN, DENND1A, OR8K5, MOB3B, AKAP12, EIF2S3B, HDGFL2, SPINK13, PVRIG, GTF2E2, PARS2, TAF2, TMEM91, POMZP3, HOXA4, S100A5, PPBP, EPS15L1, TRA2B, HTN3, RTEL1, GP6, CD2, KIF1A, GSTA3, PCDHB8, NOAZFP, GRXCR2, SKAP1, CNTN3, RPL17, MRPS33, CFAP77, CXCR5, DHRS4, CCDC40, KRT32, SPMAP2, PNLIPRP2, DNAAF8, NELL2, GPR75-ASB3, CDK12, TMEM217, BCAS3, EVX1, SIX6, MZT2A, TMEM236, SMARCE1, SLC27A1, STT3B, CYP2C9, AFDN, FANCD2OS, YAP1, GOLGA6A, TMEM132E, TNNI3K, TICAM1, CREB3L2, DNMT3A, ERP27, UNC5CL, BAALC, IQSEC3, VASP, CASTOR1, ZBTB34, MSRB2, TNFAIP6, PPFIA1, ZNF473, ANKDD1B, CIAO2B, BRAF, DOCK2, ZNF33B, PSMA7, TACR1, UTRN, MUC4, EI24, SENP1, RASL10A, CDHR4, ECSIT, RB1CC1, KIF25, NAALADL2, BMP10, SNTB1, WTIP, CPS1, C11orf65, ADIPOQ, TSPAN16, COPS4, RNF13, TMEM135, SEC23IP, AKNAD1, TRPS1, OR9Q1, GAA, RPS6, GALP, POLE4, CCDC61, OR5F1, KRTAP13-3, SETD3, UNC80, TNK2, SSU72, PHACTR2, B3GNT4, KIR2DS4, PTX4, SGTA, IL20RA, NEUROD6, NR4A3, KATNAL2, CCL14, RPS15, GJA9, BRCA1, IL18, TLE3, TEX55, SLC22A23, PRICKLE3, TTN, ZNF716, RAB3B, MC3R
Column: 12920_2018_452_MOESM2_ESM.xlsx-Table_S3_Breast-Table_S3_Predicted_breast_cancer_driver_genes_by_the_seven_permutation_models
Caption: To compare the predictions of the seven permutation models, we collected 94**2**  Table S3. Predicted breast cancer driver genes by the seven permutation models. Table S4. Predicted lung cancer driver genes by the seven permutation models. (XLSX 43 kb)

Genes (172): OSBPL6, NPAS2, VMP1, CSF2, PCDHA10, ITGAL, ZNF79, ZNF436, RABGAP1L, FBLN5, KLF4, EBF1, NPIPA7, PCDHA9, KCNMB2, PROM2, PCDHA8, PIP4K2B, GCSH, CSNK1G1, PDE7B, ORC5, MATN3, SHMT2, HMGN2, OR13C4, ADD1, PCDHAC1, COPB2, PCDHGA1, FMC1-LUC7L2, ZC3H14, PCDHA2, CCDC169, NF1, DBNDD2, PEDS1, VAX2, DDX56, LRRC74A, RASSF6, STEAP1B, AURKA, NUPR1, PCDHGA3, OCLN, TMEM140, INPP1, KIRREL3, CRY2, TSPAN7, ARHGAP15, OR2T11, PALM2AKAP2, PCDHA11, PCBD1, NMUR2, TPRG1, PRKCQ, TMEM116, MAP9, SAT2, PSMC3IP, RAB24, OPCML, UPK3B, PDSS1, AIFM3, UBE2NL, CHMP3, OR2L13, USP47, OR7D2, STRA8, PCDHA4, DOP1B, CLIC2, DHDDS, TP53I11, TGIF2, LMX1B, HBE1, GDA, ASB1, AKAP4, RPS10-NUDT3, PCDHA1, CMSS1, TTLL13, RAB35, SLC39A9, C8orf44-SGK3, PRAF2, FIMP1, APH1A, PCDHGA2, CCDC169-SOHLH2, H2BC5, REM1, COBLL1, TANC2, RNF103-CHMP3, DDX28, OLFM2, RBM39, MSANTD3-TMEFF1, MMP26, SERPINB3, MMRN1, PDE1C, VMA12, GATA3, ABAT, PPFIBP1, PCDHA6, UGT1A10, TTC23L, MMP13, SNAP25, KRTAP20-3, CEACAM16, PCDHA7, TSNAX, EPN3, PCDHA12, PCDHA5, ANKRD40, BTN3A1, NEK7, NQO1, CEP72, CASP8, ARHGEF9, CPEB4, ZNF454, NXPH4, SUMO2, EFR3B, LAMA2, CEACAM19, ABTB1, USP28, IER3IP1, ST6GAL1, ESD, PCDHA13, HBG2, BTBD1, RB1, BCL6, STARD13, NDN, MMP20, ALG6, PEX5L, CDH2, SPEF2, FLACC1, SOHLH2, LIPC, MRPS18C, FRG2C, ARHGAP11A, CCDC163, OR13C8, TUBB, ATG4A, FAM86B2, FUCA2, CCDC171, GREB1L, PSMB7
Column: 12920_2018_452_MOESM2_ESM.xlsx-Table_S3_Breast-Unnamed_1

Genes (47): NUCLEOLIN, SNRPB, MYO1F, OSR1, PCDHGB2, TSHZ2, H1-4, ALG1, ARL2BP, PTEN, SERPINA4, ISOC1, MTR, PCDHGA5, NABP2, DNAJC8, CCDC85A, UTP23, ADPRM, LIN7A, RAB37, BHMT2, NYAP2, WDFY1, SLX9, OR4B1, PCDHGB1, ATRN, TSKS, MEFV, NT5DC4, PASD1, ZSCAN5A, PTPRCAP, EIF4A1, MESP2, RPL12, DNHD1, SAMHD1, ALDH3A1, TRIM11, CTCF, PCDHGA4, TRPC4, EHHADH, SIRT7, ARNT2
Column: 12920_2018_452_MOESM2_ESM.xlsx-Table_S3_Breast-Unnamed_2

Genes (13): MAP2K4, ODAM, MICAL2, FUNDC2, CDH10, PHTF2, RSPH14, SHBG, KMT2C, GABRR1, GANC, CBFB, CFAP95
Column: 12920_2018_452_MOESM2_ESM.xlsx-Table_S3_Breast-Unnamed_3

Genes (6): TAF1L, OTOP1, MAP3K1, PIK3CA, PSMA4, FZD3
Column: 12920_2018_452_MOESM2_ESM.xlsx-Table_S3_Breast-Unnamed_4

Genes (515): TAS2R7, TIGD6, CDH10, SAMD9, SLC35F1, TSC22D3, PCDHGA3, RPL41, ATP2B3, TRAT1, PRKAR2B, FOXQ1, TOR1AIP2, OR6Y1, KRT73, MMP13, INSL4, DPYSL5, ANXA3, MPPED1, CPLX3, NDUFB4, ERBB4, SH2D3A, SLC29A1, KRT82, MICB, PRKRA, CSF2RB, TUBGCP5, TRPC7, TREM1, ANHX, DNA2, CLEC4F, CALHM3, NOPCHAP1, METTL22, ERBIN, HTR1A, FCHO2, PRKCD, ARL9, GLIS2, ABRACL, ZNF419, RPIA, IL17REL, WDR86, DNAJC5B, TELO2, SGK3, CYP2D7, MEGF8, XPNPEP3, CD300LF, OR5H1, ZNF74, ZDHHC21, TREX2, CPT1A, SPHKAP, GMEB2, PRM1, TRIM26, SUGCT, VARS1, KCNB2, CFAP90, TRIB3, MYO1G, ASTN1, PDP1, CCL18, OR10K2, PLEK, SPATA19, SLC38A4, CHLSN, SLAIN2, ZNF682, ZBTB46, LIX1, HMOX2, UHMK1, RNF112, ZNF839, STK25, ISLR, TNNI3, EXT1, RSBN1L, SNTB2, OR10A3, LIMK2, TAS2R1, ADA2, ACTR5, PRAMEF1, GNG11, NRXN3, C1orf174, CXADR, OR4N2, DTX1, NEFM, PCBP3, DNAAF11, RAB7A, SETDB1, HSBP1L1, KYNU, ARHGAP6, SERPINB9, RSKR, DPPA4, SLC39A14, FBXO21, NPEPPS, LRRC9, FAM222B, PDSS1, SLC6A19, CDK19, ASZ1, ANKMY2, GSC2, RTL1, ALG8, TRIB2, ABCG5, PHF3, HCRT, ZBTB34, FZD3, LUC7L2, VPS35L, STIP1, SPX, LILRA6, TMC1, SLC43A2, LILRA4, DCDC1, IFIT1B, FXYD2, TNFRSF10B, NADK2, OR8D2, PDE11A, CUTC, PDE10A, UNC5CL, RPL26, SYN1, AGPAT2, NXPE2, TFAP2D, DORIP1, DHRS2, OR1I1, TRIM64B, TRIM16, ZNF34, POLR3E, TUSC3, KCNMA1, EBI3, CRCT1, MBTPS1, SGSM1, STRC, POTEF, SLC18B1, GALNT15, EHF, OTOP3, SRGAP3, TMEM63C, ZNF675, CTDSP2, ZNF20, TPX2, KBTBD6, CD80, ETHE1, MTOR, DGKH, OR8J2, CCDC142, PWWP3B, CCDC190, CAAP1, MS4A12, SLC46A2, C1QTNF5, TPD52, MTFR2, KIAA1210, CSPG4, CCBE1, HAUS7, NLRP9, RAB11FIP3, FOLR3, FAM120B, PTPA, GINS4, TRAPPC3L, MALRD1, ATP8A2, NDUFC1, FCGR2B, RAB34, KYAT3, LMOD3, TPTE, CILK1, TGIF2LX, LGR4, OR52I2, COX17, POPDC3, URGCP-MRPS24, ATOSA, AGAP5, ARID3B, RBP1, SCARF1, CHEK2, DOCK2, C5orf63, FGD1, OR4K5, OTOL1, SPAG1, PRSS1, NXPH4, POTEE, TMEM236, ZBTB38, DSC1, GNRHR, OR2T10, GDPD5, LMLN, NBPF10, CGA, MED20, ZDHHC3, ADAP1, KRT3, PRDM15, OR8I2, CRISP1, CWF19L1, TMIGD1, HSD3B1, NME5, LRATD2, DNAH2, SLC22A1, RNGTT, RPL14, CALN1, SORCS2, IL1RAPL1, ZNF512B, KCNS2, ALDH1L2, MT1A, ACSM6, CIRBP, PARM1, LRRC4C, OR5P3, IRAG2, ZMAT4, NSMCE1, OLFM4, RPL36AL, C19orf38, TRIM2, CCDC163, SEMA3E, GPR50, DTX4, KCNE4, CASK, IL7, UXS1, PRL, POLK, MAP3K20, SLC25A51, NYNRIN, CFAP126, DUSP26, DISC1, ZNF71, ACE, TMEM207, ASGR2, SMG5, ST8SIA1, DUSP21, DHX30, CRCP, PCDHA6, CAB39, APOB, EDAR, OR2T33, TBCCD1, CHMP3, HMGA2, ZBED2, OR10J4, KRTAP20-1, CFAP74, SERTAD1, POLR1D, SLC25A12, NBAS, TXLNB, CBL, ZFHX3, SEC24B, NUPR2, SIK2, FOXF2, C1orf167, BFSP2, EML2, PCDHGA1, MRGPRE, SPACDR, RELT, MUC4, TSPAN14, OR5H2, DNMBP, EPC2, TMIGD2, TMEM170A, ZBTB20, SLIT2, VCX3A, FAM81A, BPIFA2, H1-4, SCML1, RTL6, TBCD, WNT6, P2RY8, UBC, OR9Q2, H2BC17, LRP10, TAT, CTSH, ZIM2, CLVS2, BTG3, MRPL49, RGR, MRAP, NUP107, PGBD4, RAPGEF5, APLP2, SNAI2, SARAF, NPRL2, PLVAP, FZD9, ADCK5, GPX8, PAK3, SH2D2A, PFKFB3, HIRA, ZWINT, DEFB130A, AUH, ABCB5, RPL39, PLEKHG3, ZNF33A, FAS, DIRAS1, REX1BD, OR10H4, NCMAP, SCAMP1, P2RX1, NTF3, ELAPOR2, HTR4, CCDC144A, SLC68A1, PRSS23, INPP5F, GARIN3, MIB2, TAGLN3, CNR1, PRR23E, NANOS3, CACNA2D3, POTEC, GNB3, PPP1R9A, CMA1, GP2, NKTR, SNU13, LUZP4, COL13A1, MAP3K7CL, ABAT, ANKRD34C, POGLUT1, PSMG2, EFEMP1, IDO1, AHI1, HOXB1, SULF1, PNISR, NEK8, KLRC3, NOG, SP100, ACTL6A, TAS2R9, NPAS2, TIAM2, GLRB, PET100, PTPN11, SPECC1L, DLG3, MFSD8, C7orf33, MCIDAS, NUP43, SLC25A39, H4C6, CD320, RPL13A, OR2W3, TDRD12, DIPK2B, PNMA8B, NAB1, UGCG, FMN1, EMC10, POU3F2, KRTAP22-2, SLC25A14, POTEH, BAIAP3, TINAG, NFXL1, PANK2, DCAF7, NDP, PLP1, TRIM49D1, MROH6, FGFR3, ZNF274, SLC2A3, IFNL3, RALGDS, OCLN, NT5E, BRD3, ANKUB1, PXDC1, KRTAP19-6, KCNB1, CRK, POGZ, MS4A1, AGPAT1, BMP15, HNRNPH2, ABR, RIT2, CSF3R, CCDC28B, H1-8, USP22, VN1R4, CCDC172, H3C8, CCS, METAP1D, SRSF7, COA4, ZNF814, ACP3, OSCAR, C16orf54, SEMG1, STARD4, FRK, ARL2, CNPY1, TMEM60, RAB31
Column: 12920_2018_452_MOESM2_ESM.xlsx-Table_S4_Lung-Table_S4_Predicted_lung_cancer_driver_genes_by_the_seven_permutation_models

Genes (137): NCR3LG1, PBRM1, C14orf180, COL9A2, FGD2, SPTA1, GLYAT, SOHLH2, ADGRF1, GZMK, PURB, CEP126, LDHAL6A, CHRM4, KRTAP19-8, MED31, CPSF3, ANGEL1, GPR12, STIMATE-MUSTN1, STMND1, OR5T2, CDH6, ZNF280B, GRK1, CACNA1E, LDLR, BHMT2, EMX2, ZNF189, RAB3IL1, TRPM5, FXYD6-FXYD2, RANBP17, LDHB, DNAJC9, LY6G6F, ZNF805, SMIM5, RPL36A-HNRNPH2, TXNDC17, NLRP5, PAGE2B, STIMATE, JAG2, CCDC74B, CCDC169, BMF, TMPRSS13, SMIM2, MRPL45, DLK2, PCDHGA2, KIF25, ZNF280A, ATG2A, NEURL1B, IFT122, PLCB2, CD47, ALAS2, EPB41L4B, TIMM13, ABCC10, SNTG1, GFER, LIPM, LMAN2, BCL7C, DCHS1, FRMPD1, ARSF, CFAP47, SACK1B, ZNF660, ARSD, NLRP3, RAVER1, PRR14L, GRB2, CCDC175, CHRM1, ZNF28, SMYD3, GLRX3, TMPRSS7, MAP2K7, TMEM185B, ANKRD30A, RIT1, FAM110C, EDA2R, ZNF451, KRTAP6-3, SLC35A2, C2orf68, CTNNB1, RP9, OR2Y1, CLCF1, INSIG1, PRKG1, KEAP1, OTUD6A, WDR87, TRAPPC1, SPATA31E1, BAD, FAHD1, TMEM256, LRFN2, MIER2, MSN, OR4S1, PATE4, CFAP95, RBM7, CCDC183, GFI1, PPP1R11, CFAP53, PREPL, OR2A25, ARG1, LRRD1, GEM, HMGN3, NAT16, AGPAT3, MFAP4, DDX17, TMEM31, SATB2, PTH1R, ADCY4, TMEM128, NFATC3
Column: 12920_2018_452_MOESM2_ESM.xlsx-Table_S4_Lung-Unnamed_1

Genes (25): OR56A3, PTCD1, TYRO3, PCDHA2, SPINK14, PCDHA1, SMURF1, TSSC4, FABP6, BRF1, AMER3, OR5B21, SRCIN1, TMEM230, PLCB1, CRKL, TENT4A, DUSP23, PCDHA4, ODF2, KCNC3, MAX, SLCO6A1, CD36, MAGEB16
Column: 12920_2018_452_MOESM2_ESM.xlsx-Table_S4_Lung-Unnamed_2

Genes (14): CEP250, SIRPD, LPA, MUSTN1, CHD3, SLC27A1, CTIF, KCNMB3, STK11, RYR1, OR7C1, FBXW7, QRSL1, NF1
Column: 12920_2018_452_MOESM2_ESM.xlsx-Table_S4_Lung-Unnamed_3

Paper: PMC6357357
